Source: Rummagene, which extracts columns of genes from supplementary tables. Genes are given as human symbols even where the study used another organism, and not in the table's order.

Genes (561): SOX13 GLYATL1 RASL10B RNF25 TRIM46 SYCP3 ZNF383 MAP6D1 GCKR PHF10 RGS7 MED12 GLRX2 COA3 COL4A3 VPS37C SYNE2 CERS3 SKP2 NTF3 YRDC PRKAB1 BLTP3B DPY30 SAP30L PCSK1N TMED3 BCL2L11 SACK1H CDK5 COL4A4 PABPC4 SPINK8 SLITRK6 FAM167B GRM1 TULP2 PLPP2 MUCL3 VNN2 SLC2A12 ATP6V1E2 C1orf35 CXCL17 SACK1A LGR5 ZNF746 RPGRIP1 UPB1 ATG4A ID2 FBXO6 PRTG ZNF322 PGBD2 IL36R PCDHA9 MRE11 MYSM1 ZMPSTE24 FBXW12 C17orf67 KLLN TMEM42 F2RL1 CSTF2T TECRL BUD23 PGCKA1 HNRNPA3 ANKRD37 ZNF343 CYP3A43 PRR15L AGO1 JMJD6 PRRG2 DDX50 ANGPTL4 MTTP WNT7A CAMSAP3 PLIN2 CEBPZ WFS1 FCN3 ZNF286A LGR6 ADGRB2 CRB1 TMEM100 SERF1B MYL6B ARL16 ZDHHC1 SH2D4A NTRK1 FKBP11 FEN1 RUMY1 CERCAM HSPA14 TBP YBEY P2RY2 CELF2 THBS4 ADIPOR1 XTBD1 CLIP1 DDX21 PIMREG MCMDC2 GJB7 ZC3H12D CLK3 BMP2 POMK TTC3 EIF4G1 PURB DOP1B SPMIP5 FUCA1 ZNF507 LRRIQ4 TSPAN12 ZNF160 CCDC137 FGF22 TMEM190 AAR2 DBP IGFBP3 TRAM2 NAT9 DDIT4L VIPAS39 PFN4 TSEN15 KLHL11 VMAC SOWAHC DUSP19 ADAMTSL3 ILF3 CCDC106 FAM177A1 DIPK1A ZNF598 TRMU RNF212B NUBP2 PKP2 IRX3 GABRA6 ILF2 TCP11 CCDC174 ADAMTS19 PLCZ1 STUM THAP10 OR52I1 PKLR DAO WASF3 ART4 ZBTB37 MMP26 UBXN7 SFRP1 RNF180 RTN1 CEP250 FFAR4 GOT1 CXorf38 CELA3A TNS1 MBD3 PRAF2 ARSD PKP3 MTMR6 CNTN6 TP53AIP1 GNA14 SUN3 IFIT5 RIMS4 PREB CD8A URM1 UMODL1 PACS1 PRSS36 CORO6 SCAND3 SCAND1 ITIH2 ISLR2 C1QTNF4 ISL1 ZNF865 GADD45B ATXN7L3 PRKAR2B WDR89 KCNH5 GRPEL1 CTDNEP1 WNK4 CIAPIN1 GPR20 SLC30A2 BDH2 LRCH4 C2orf69 NUDT7 P2RY11 CSTB FGFR3 ACMSD LAG3 SLITRK1 SMAGP LRRC36 MANSC4 CCSAP SEL1L2 MAP2K1 TTC9 LIAS ADAMTS6 CEACAM4 IFT70A NUTF2 CBARP ERLEC1 RBM3 ZNF432 CASTOR1 FBXW8 DPP3 PTHLH STXBP5L ISM1 CDC23 CPEB1 CXADR GPR108 KCNG3 DMGDH NLGN4X DNAJC13 PRICKLE4 SSX2IP ABCG8 DMBT1 SLC30A3 KCNJ15 CTCFL RPP40 HES5 KRTAP5-11 MAL2 CAPN15 CD38 ADH5 LSM5 MAK16 SLC6A20 SC5D PKM MAML1 STOML3 TINAG ENTPD2 RS1 NR2F1 VSIG1 OAS2 SCUBE3 RNF26 TLR9 MRPS22 ATP5MG GALE OASL HYOU1 LCAT MYEOV ALB CIMAP1C CD96 PROX1 HEY2 UBXN1 ASPRV1 PEX11G CPO SYNGR4 CBLN2 SPDYE3 MPND ZNF813 SLC8A3 PLA2G6 FKBP14 TACSTD2 SUGT1 DTX3L WRAP73 MRPL49 ZNF776 DPAGT1 DIPK1C C1orf87 NOL6 MEIOB PFDN6 ANGEL1 TPH2 GALNT8 AZU1 KLRG1 LIG4 HENMT1 PRSS53 TIMP1 LRRC37A TAFA5 TKFC DHX33 OVGP1 CHIA CRHR1 ZNF665 GPR101 DEPDC4 TMEM115 SHISAL2A KLHL1 CRTAM MST1R PRRC2A C10orf143 HS3ST1 FXYD6 NRARP PCBD1 CYB5R1 TCP11L2 RDH14 PERP PNRC1 RPS19BP1 ANKDD1A SLC5A1 SLC17A4 NKAPD1 PABPN1L INHBA NPTXR PEX16 FSD2 HERC5 SGPP2 GRSF1 ZNF584 GAMT RTL9 UCHL3 CCSER1 RAMAC PUF60 TSPAN13 TMEM179B TSKS BPIFC BOD1L1 HTR2B F7 BEND7 CHIC1 ZNF112 PHOX2A SLC44A1 PPM1G KCNH3 C5orf47 KIF1B FAM174A CES4A BRPF1 GATA3 LRRC24 ZDHHC13 TEX11 ZNF69 NUDT16 GRAMD1C FIZ1 EMX2 PRELID3B TLCD2 UBLCP1 CILP2 KCNJ6 TIMM50 LFNG SLC5A9 ETFB GSDMB ZNF202 PVALEF RMDN1 MAD2L2 CLUL1 SPRN ZNF699 PCGF1 SPMIP2 ACTR8 GZMM PSMA5 RBM15B NDUFS3 ZNF611 HACD4 TMEM132B CDKN2B TGS1 CEP83 SCN5A CACNG1 SDC4 ADAMTS14 MUS81 CREB3L4 VPS72 DOK4 ATP5F1D C17orf100 AIFM3 BECN1 GIN1 OFD1 IGDCC3 ADTRP APOBEC3A EIF5 FABP5 AGMAT TAF11 SH3KBP1 ANKDD1B SPIN2A MROH6 LCK TUBA8 PRKCD CA6 JSRP1 TMED1 MPC2 PATZ1 ITIH6 NFE2L1 PHYHD1 TUBA1A MUTYH RFC5 CCL17 ZMYND12 MMD TARS2 RTF2 CSF2RB FH RAB44 SEPHS1 ZNF600 RASSF4 POLM WIPF3 KEL SAP30 TACR1 TMEM121 FAM221B OSR1 EPB41 NCDN GPR27 ARGLU1 ACY1 RUFY4 PITPNM1 C1orf216 SGIP1 GZF1 BUD13 HRK STOX1 CCDC9 ADCK2 ZNF382 CD55 SPDYA EXOSC8 ASPSCR1 HSF2BP CD247 AMACR NPIPA2 CNGB3 TC2N CBLL1 WDR13 ZNF219 SUMO3 C9orf50 BEND6 CNPPD1 KCNH8 ZNF416 MOSPD3 NRIP3 TMEM41A IL20RB SPINK9 A2ML1 FSAF1 SF3B6 C4orf17 GDPD1 TACO1 GTPBP2 NCKAP5 TRIM17 SH2B2 PRR19 CNDP1 FAM9B SMIM29 TTI2 PPP1R3A NSDHL JMY TCEANC SNAPC2 TMEM144 ENTPD5 PSMD6 CLDN16 GALNT12 PSMF1 NDUFC1 SRA1
Column: 41593_2026_2432_MOESM2_ESM.xlsx-Supplementary_Table_9-Unnamed_1

Genes (292): CEACAM1 LIPJ CIRBP GYPB RRP1 DKKL1 GPR15LG BTG4 PABPC3 IL21 GHRHR NPSR1 CFTR CEACAM16 DNAH3 TMEM74 ZMYND19 NLRP8 MYL3 TNFRSF8 GRPR STAP1 OR52E5 PRSS3 KCTD19 LIPI GPX4 REDIC1 MYPN DMRT1 HTR2C TGM3 CDH13 CLDN10 LRRC75B TNFRSF17 WNT16 CCR6 ASPG CYP11A1 FFAR1 CD180 SLC6A18 LIMS4 VARS2 ASB15 CCR3 KIFC2 IL36B OPRM1 IER5L ZAN PLA2G5 TMEM212 C8B RAG1 SLC2A7 BRDT ACOT6 PAX5 NOBOX CABP5 OR1I1 OR4N2 PRLR QPCT ADCY10 SPR SNTN BATF KRTAP10-4 LIPN OR1A1 F2 NR1H4 MIB2 MMP13 PLCXD3 GADL1 CACNA1S GLYATL3 DBH ACKR4 TAAR2 QTRT1 AARD CCDC172 FAM217A CCDC179 LRRC72 DMAP1 ALOXE3 ABCC12 KLK2 MROH9 NANOGNB HLA-G ZAR1L USF1 SEC14L4 GATA4 ADGRG7 CEACAM5 LHX4 RIN1 MRPL23 VRTN MYO7B NUDT18 GPX5 FAHD2A ZNF622 SMIM31 ELSPBP1 GRM5 PTGDS LINGO1 ZNF215 DMP1 APOA1 ENPP3 PADI1 SPATA31G1 TRMT1 CTSA ABCC3 APOH POU2F3 MLN OR2C3 CASP1 SMR3B FASTK HAUS7 CCDC83 NUTM1 ITGB7 C3orf80 RFX6 ADM2 CYP21A2 GCNT4 GLT6D1 DGAT2 TSPAN16 DNAJC19 PERM1 HSPA6 VIL1 RXFP1 WDR46 TRMT61A CLCA1 TARM1 SPDYC SPACA7 SMC1B TOPAZ1 SFTA2 SEPTIN1 HINT2 ANTXRL ABCB11 DSC3 UGT2B15 ISL2 MS4A15 HCFC1R1 CD8B SLC5A2 HOXD10 FSTL3 SPATA16 OR3A3 PAXX KIAA1210 FKBPL UBALD1 SLC39A12 PSG1 SERPINB2 ASB17 RFX4 CCL28 SIM1 AMIGO3 SULT6B1 PPDPFL IL12RB1 SIGLEC6 SFTA3 CCDC27 NCBP2L C1GALT1C1L IL5 AHSG BGLAP TMEM176B EXD1 UPK1B ODAPH SLITRK4 TMEM202 CXCL3 USP29 LACTBL1 SLC17A9 IL22RA2 TRIL ARSH GOLGA8S ATP8B3 TSHR RBM46 SLC22A7 AGRP GIP OR8A1 MAP1LC3A BCL2L14 PRSS57 OR10H1 LDLRAD1 FBXO40 TBC1D26 CELA3B TBX5 KERA CHI3L2 OPN5 SYNPR RNF222 LTF PKD1L3 SUN5 GTF2A2 NTF4 KCNJ1 TMC3 MYL5 CCDC184 CYP8B1 IQCM NUGGC RGS21 FCRLB PET117 C4orf54 MAP3K19 DPT MOBP LIN37 DBX2 NLRP10 ERVV-2 UNC93A HSD17B6 LPAR2 ULBP2 CCK FCRL5 IDO2 NEU4 CBLIF CALCR TAS2R43 HHIPL2 CARD18 MUCL1 ACTL8 DPPA3 WFDC9 AMH ASB18 CAGE1 APOF NTSR1 MBLAC1 COMTD1 KRT6A MAP3K15 MRAP MYH1 HEPN1 FMO2 TRAT1 AMPD1 STK11 SLC3A1 LMNTD1 SCEL CLDND2
Column: 41593_2026_2432_MOESM2_ESM.xlsx-Supplementary_Table_9-Unnamed_2

Genes (58): STMND1 CLEC4D GALR1 CXCL2 OR5V1 KLF1 OCM2 COL12A1 SNX20 FGF19 NGF THSD4 FOLR1 BHMT ACAN TULP1 FAM240C RHAG DUSP7 SMIM36 FOXP2 BICC1 DRC11L CCR7 ARPP21 CCER1 SPINK1 THBD ADH4 IL37 PTH2R PSG7 MAS1 ITGBL1 SLC22A13 CCDC194 PRG4 SPINK13 PTCHD1 ALKAL1 AGMO C8A TNFSF18 PKP1 SLC13A2 COL8A1 PTH1R C1QL4 MS4A18 SULT1C3 OR10R2 ACTRT3 SLC7A2 PCDHA7 PLEKHF1 SPIN2B ADH1B CCR2
Column: 41593_2026_2432_MOESM2_ESM.xlsx-Supplementary_Table_9-Unnamed_3

Genes (122): SBSN GLI2 LGSN KLK5 OLFM2 AWAT1 ACTL10 SLC19A3 SLC4A10 RP1L1 PCDHB5 RP2 TUBG1 NHS DHRS9 DCDC2C NR2C2AP WIF1 SERPINC1 DEXI ZNF385D SIGLEC15 TDRD1 SERPINB7 NT5C1A PRICKLE1 FBLN7 TMCO2 ATP12A ATP5PD NKX6-1 EBPL SIRPG OR5P3 DACT1 PROZ TDRD12 CNTN1 SLFN12 PSG2 FGF13 ZNF860 PRSS12 MIXL1 XRCC3 OPALIN TBL3 ADAMTS12 ZNF829 LEP ASB10 NCAN MAP1LC3C TMEM95 ZNF878 SNAPC5 CST11 RBFOX3 HBZ WFDC8 PRDM14 TTLL8 DMRTC1B ATP6V1G2 EIF4EBP3 SHOX HJV CCDC192 WDR88 FBXO45 AGPAT2 RBP4 NUCLEOLIN SCN2B RNF212 LYPD3 GLT8D1 RNF224 RAPGEF3 ZNF419 IL26 DAAM2 PSG8 FOLH1 FIBCD1 ZNF704 OOSP4B TNMD HEATR5B TOR3A NEUROD1 TDO2 ELOVL1 SOCS1 AKAIN1 DEFB119 CTR9 IGSF10 KLRF2 MGAT4C RGS13 IRX1 SLC35G1 CACNA1I USP21 CYP4F2 ADAM2 FGFBP2 NDP INPP4B PODNL1 LY6G6D TBCB SLC35A2 FGF18 MATN4 ACSBG2 FAHD2B SPP1 C16orf54 HTR3C ITK
Column: 41593_2026_2432_MOESM2_ESM.xlsx-Supplementary_Table_9-Unnamed_4

Genes (243): OR51D1 KDELR2 WDR83 PLPP3 LIMS3 NDNF NUTM2B SLC1A7 TRIM47 CEACAM7 DRC5 POU2AF3 HTRA3 MLST8 DNPH1 SLC22A6 CD274 IL20RA LPA SAMD7 NPIPB7 PEAK3 HESX1 EFNB1 MRPS24 ZCWPW1 MOG GYS2 POLR2K DUSP23 SCARA5 IL9R MARCOL FOXL2 SERPINF2 CDK15 ASTL DRAXIN ACSM2A RORB SYTL1 CLEC6A KCNU1 KLHL30 PCDHGB1 RAG2 STARD5 NUDT12 ADAM18 NUDT11 ZBTB45 SPATA45 TNFSF11 PCDHA1 S100A14 FAM186B SRARP DCAF8L2 GSDMC CLCA4 FUT2 RBP7 SLC22A9 AMER1 MYADM PRDM6 RAB24 EMILIN2 LLPH ATP4A CXCR2 STX19 ROBO1 TSACC KAZALD1 COL6A5 RAP2C FBLN1 ARMC12 PNMA8B HEXIM1 C8orf89 FADS6 CD302 ARHGDIG SERPINB9 CES1 CA1 R3HDML KREMEN2 WNT2 TUBAL3 ALDH1B1 TENT5B MPI CYP3A5 SELENOS SCUBE1 PDLIM2 SPNS1 ACP7 RNF17 PLEK2 ZNF284 INHBB LYG2 MTRF1 MMP3 CREB5 ZMAT5 GPR85 FOXF2 OPLAH KCNN1 IL19 PNMT CPB1 LUZP2 CLTRN EFCAB9 ELP5 SERPINB11 IMPG1 SERPIND1 ENTHD1 PRDM7 THG1L SUPT4H1 C1QTNF9B CCT2 GREM2 OPN4 SNED1 CCN3 GSTA2 FGF14 RILPL2 LILRA2 KRABD1 FRAT2 INO80B FLRT2 TYW3 GMNC MYH8 HPCA ERN2 ANXA10 POC5 FAM3D SETMAR METTL18 HES7 CAPN9 SLC66A3 NCR1 OR2V2 AKAP5 FAM241B FOLR2 MAMDC4 ULBP3 C3orf85 VCX3B HNF4A VPS13B HAPLN2 SLC19A1 SLC43A1 LGALSL NANOG AOC1 CTBS OOSP3 COX18 GPA33 SSUH2 TIGD1 IGSF1 PRTN3 ISG20 ZNF671 BLVRA ZNF582 ADM5 GOLGA8H ADI1 SHOC1 CYP17A1 CSNK2A3 FAM81B MUC19 SPMIP11 SLC34A1 DRD4 TMEM207 URB2 PTX3 MAPRE1 PSG5 TERT SYNM TICAM1 ANKRD33B KLHDC7A EPHA7 CTRL TLDC2 RGS2 OR4F15 TMEM141 DAPP1 PCDHB10 PCDHGA3 DYRK4 NIP7 KAT2A PLG PCDHGC3 MCM7 GLA GLIPR1L1 RDH12 MOGAT1 ITIH1 DNASE1L2 FLNC CELA2A UPK3B HLA-DRA MTHFD1 ZC3H11A TKTL1 MAGEH1 PLA2G12B ADARB2 F10 SLURP2 SERTAD3 AMTN ECM2 NAV3 CCKAR
Column: 41593_2026_2432_MOESM2_ESM.xlsx-Supplementary_Table_9-Unnamed_5

Genes (58): NXT1 GOLGA6A IFNA5 NPY5R MUC3A INS OR51I1 IYD OR52N1 TERB1 SLC26A3 NYX RXFP2 KNG1 C1orf105 TRIM74 PRKAG3 BAAT ADIPOQ PAX9 C1GALT1C1 PSG3 ZNF830 UGT2B17 APCDD1L CXCL11 CCL26 IL1A IGFL4 PROC TMEM271 ATP6V1B1 NUTM2F CYP4A22 LYSET PGLYRP1 MARS2 PROP1 SPDYE17 SLC13A5 STAC2 ZFHX4 OR3A1 ACCSL PDZD9 CYP4F12 LEFTY2 DEFB1 SCN4B CYP4F8 CYP2B6 DHRS2 ADAMDEC1 OR2A12 COL10A1 CDO1 C18orf63 KLK8
Column: 41593_2026_2432_MOESM2_ESM.xlsx-Supplementary_Table_9-Unnamed_6

Genes (228): GRIK4 CRYZ NR2E1 SEC16B THRB IFIT3 DAPK2 ZNF469 TECTB NAA11 CDH20 SLC6A3 ACADL GSTZ1 ZNF648 NPY2R ITGA8 PANX3 TRPC5 HTR3E C1RL TMEM270 CEP120 TEX36 GATA5 HPD WFIKKN2 HMGCS2 LDHAL6A PTTG2 SLC6A2 SLC36A3 PRB1 CLU WSCD2 CNTD1 AQP4 PRRT1 RHCE CLEC4M LUM TGM6 KCNJ4 BAIAP2 LCP1 CCNB3 SMAD9 TMEM35A CXorf58 CYP19A1 RDM1 PARS2 ZNF485 CCDC80 SAPCD2 HS6ST2 PCDHGC5 COL19A1 RIPK3 C1QL3 CHST15 IRX6 AAMDC RNPC3 PRB2 SCD5 FAM25C PHACTR1 TYRO3 CPA4 GPR82 SNRPB ANKRD34B PXDNL TREX2 PODN SMCO3 UCMA C2orf78 NUAK2 AMELY PAPPA2 TEX52 TCN2 SLC35G4 CYB5A PDK1 PRSS33 PRDM16 MRPL12 SNTG1 TMEM177 SLC26A5 C11orf58 SAMD13 RELN PRSS8 BTNL8 LYPD6 MCHR2 CDH17 TMEM14A EDDM13 ARHGAP40 COA7 ASB8 CALCB ACRV1 DNAH8 PAFAH1B3 SPATA21 C19orf67 TSGA13 NELL1 CPHXL TMEM114 ELF5 PABPC4L UST SLC44A5 CATSPERE ZNF816 ADAMTS2 PTPN6 DCTN6 HYAL4 STK16 ODF4 ZC3H11B BPIFB3 GPX6 TNNI3K PCDHGA7 CCDC86 RGS7BP CDH12 BDKRB2 EPHA5 SORCS2 MISP MAGEC3 OR2G6 SLC5A8 CCDC169 MIEF1 KIF5C SLC2A5 FOXH1 NIPSNAP3B ITGAD GCNT7 UBFD1 PDCD5 CLIC6 TECTA OR51B5 ANO1 FGF10 GPM6A VIP CLDN14 OXT RGSL1 TMEM200C NELL2 UQCC5 NUDT8 GRK6 VIPR1 BCL2 RFPL2 GNG3 BORCS6 NFXL1 ASB5 GABRR1 MTLN NLRP5 IL2RB CRYBB2 COMP CADM2 B4GALNT1 TNNI1 ITGB6 CFHR4 KAZN TBX22 KRT32 CATSPERB KIAA0825 HMCN1 ZNF681 COA5 GPR183 DNAJB9 CT55 LRRC3B CXCR5 TMEM213 SPOCK1 FGF23 TNNC2 DOHH PSMG1 SALL3 DMRT3 ZFPM1 EFHD1 RPL26L1 AIPL1 PCOLCE2 C1QTNF8 APOBEC3H PAK6 CYP4F3 NWD2 MYMK ADAM29 CNKSR1 OR4D9 CPN1 PIGA NIPAL1 EIF2D PLAU DHDH RBP5
Column: 41593_2026_2432_MOESM2_ESM.xlsx-Supplementary_Table_9-Unnamed_7

Genes (1038): NIBAN3 RAMP1 AKNAD1 GSKIP MSL2 ZNF768 CA4 TXN2 EDA FYTTD1 DNAH17 ZBTB39 FDXACB1 ANGPT1 ABCC11 PDSS1 TPTE ADORA1 CA7 KSR2 SLC41A3 CACNB1 BARHL1 IFT20 SLC67A2 AIG1 GPR139 ABCA7 CHRNB4 TMCO6 SPMIP6 ZMAT2 ZNF541 MAP9 ME2 CPS1 CDK3 DCLK3 OTUD4 LRRC52 LCA5L CALCOCO2 RAD23A TOP1MT CACNA1D PGPEP1L CIB2 CCNDBP1 SATL1 RMI1 OMA1 GNPTG ARHGEF33 CCDC177 ZNF491 GPR156 C20orf203 ABHD1 IRF5 BOP1 SCG3 POLI ATG16L1 G6PD PPID SPACA9 RAB25 EZR FOXJ1 ABCD2 SLC12A8 RAB11FIP1 GTF2E1 IFITM10 SERF1A CIAO3 SEZ6L DENND4A ATP6V1H PDHB HPS5 WDR87 CCPG1 ABRACL MYO16 CYP39A1 TAS1R1 PWP2 CIPC MFAP5 ACTR6 EFNA4 NEUROD6 SWSAP1 BSCL2 FGF8 WDR90 TTLL10 NGEF ZNF649 ZNF319 PSME1 IKBKG DNAAF3 DXO GPR68 PNO1 ERCC1 SLC46A2 CLEC18A TAF3 SSC5D MUC17 SCART1 SLC26A6 LBHD1 TAS2R13 OGFOD2 ARV1 RHOF DYDC2 TSTD1 NT5C3B UROC1 ABHD10 CDH23 SACM1L CFD C1orf185 NAE1 AR ZNF326 ART5 B4GALNT3 SLC22A16 ABCG5 NUP210L TMEM108 APEH DTNBP1 DCDC2B PCYOX1L TAF4B RUFY1 RANGRF PTP4A1 FAM184A SH3RF2 TMEM129 ADAMTS18 SLC35B4 TGDS PRMT9 MRNIP ARHGAP44 POR TNIP3 TMEM143 PLCD4 LSG1 SSX7 DDRGK1 PKD2L1 GALNT6 PSMC5 TOM1 FAM86B1 GEMIN2 OR6J1 VPS53 MRPL21 CASZ1 SAMTOR BRCC3 FER1L5 NHLH1 PPP1R7 PAIP2B TMPRSS6 SP140 WNK1 DBNL SRF HSDL2 ASPHD1 SLC35E4 HSD11B1 LSAMP OTUD7A NCEH1 PLIN5 SSTR2 ATP2A1 SEMA6B MKRN2 ERH BEX2 PRDM1 CHTF8 PLEKHF2 CHD7 TEPSIN ZNF518B ATP6V0A2 GNGT1 C3orf52 DDX43 TEX10 SLC6A8 U2AF2 PRKCZ MAD2L1 RRP8 UNC80 IVNS1ABP FER1L6 MRPL52 RAP1B FDXR MYC ZNF365 HS6ST1 LENG1 MCM9 RGPD2 GOLGA7 BTN3A2 OSCAR ANKFN1 DAXX PHF6 NOP9 RPP25L TCEAL3 GRIN3B RDX GOLGA5 RSF1 PHEX TRAPPC9 SDHAF3 SIM2 RBM19 GNG4 POF1B ARMH1 MBD3L1 ATG9A OR3A2 ERICH6B SPRY2 RIOX1 RPGR MINDY4B NRCAM KIAA1671 RBAK MRPL19 ZNF233 ZNF185 TTLL9 C13orf42 BEX5 GGT1 PCDH15 ZNF277 SOHLH2 DHCR24 KCNK3 PIRT YY2 SRPRA RCN1 POLR2C ZBTB6 MAT1A ZFAND2A SRSF12 CEP85L SEMA4A DLL3 MTCL3 SLAIN1 PLPPR3 FAAP24 RNF2 ATG12 MVP MDH1 CCT5 ALDH3A2 ZNF879 PLIN4 KIAA1958 FAAH2 VGF SSB ESYT3 ARL5C LETM1 CDH15 AGBL3 EMP3 TTC29 ZNF726 SPRED3 GDAP1 RTL5 ZNF594 ZNF281 CGGBP1 NDUFAF4 BMP8A MRPS26 CNR1 EPHA8 PPP2R2C MREG TSPAN17 NAPA XKR4 CTH RAMP2 AGAP3 TEC CAMTA2 CLNS1A DAAM1 ZNF439 PHF7 ABCA10 DNAJC28 NRXN3 NDUFA8 SLC2A13 NACAD SPRTN EML5 CCDC171 ZNF548 SLIRP FAM153A STRIP2 NUP155 SCNM1 NOL4L TBC1D24 SLCO4C1 SH3GLB1 UQCR11 FAM209A BTG2 GOLGA8M NATD1 RNF187 C9orf43 ZNF408 FRMPD2 TMPRSS3 NNAT KRAS WIPI1 ALDH8A1 EPS8L2 MINAR2 SCLY PSMC3IP CPTP SEL1L3 CCDC54 CTSK SH3PXD2A DBN1 RAN PEBP4 MED12L OSBPL8 SLC22A31 CELSR3 GABRB3 CAMTA1 ATP6V1D NKPD1 NPIPA7 CDNF RNF175 SUCO MTHFD2 SLC4A8 C8G AMPD2 ARHGAP9 RXRA PPEF1 JOSD2 PANX1 TFEC BAZ1A RAB19 HERPUD2 NIN OSTN PARM1 XKR7 LRRC61 ERCC3 MYOT FAM3B ERICH6 FAM234B NDUFS4 P2RY13 CRYBB3 UCHL1 MAP2 IMPG2 KIF19 UPF3B HNRNPA1L2 USH2A TBC1D10A TOX FASN MYBBP1A SUN1 FSD1 ITPKA RELA CEL TGM5 FMN2 OLFM3 PKHD1L1 LIMA1 FAHD1 CARNMT1 TM7SF2 POM121L2 NDUFA2 SPATS1 CYB561D2 ACOT1 RTEL1 MARVELD1 RGL4 FAM171A2 LSM3 TRPC7 MICU3 RNF182 CTAGE8 NDST2 KCNC1 SAXO6 PRKCQ CADPS SEZ6 CES2 BRAP ZNF175 MB GINS2 RBM12B RPN2 MLXIPL ZNF77 UBXN8 COQ10A CNTN2 TIMM44 EHHADH COBL IZUMO3 THNSL1 PSG9 HRC MYO3A SENP8 ELP4 KCTD10 YWHAB LIPC SLC36A4 SF3A1 ATP8A1 LAMB4 ABCB10 SINHCAF ASPHD2 HNF1B USP19 EIF3I PLEKHS1 TESK1 NPHS1 SYBU MEAF6 TMEM82 SCN8A C6orf136 YIPF3 KCNC4 C4orf33 SRGAP1 NFU1 MTA2 SLC31A2 IKZF3 GRIN2C TAFA4 SALL1 NFKBIB IFRD2 GRID2IP FBXL16 NDEL1 ZNF440 GOLGA4 TMEM183A COL7A1 KDM4B NUP98 CYSTM1 PGLYRP2 LAMP5 TMC1 EQTN GAL3ST1 EMG1 THAP2 BACH2 CCDC69 ACSL5 SNX31 LMNA PSTK KIF24 MEGF8 CACTIN GCOM1 EBI3 UQCRHL VIPR2 UFC1 WDR55 LRRC58 DES ANGPTL2 SLC68A1 KCNK9 C12orf56 GPATCH3 SARS2 INSIG2 CLCN1 PRRT1B COQ8A NANOGP8 ATP11A SOWAHA ILDR1 SULT1A2 GDF9 ADAMTS13 WDR45 PTCD2 LIN7C PRMT2IP DECR2 DNAJC11 CCNT1 PAPOLB KCNIP1 FBXL15 DDX41 CCL25 MYO15A TMPRSS4 RADIL TTLL6 GHRL FGGY KIN FRMD3 NIPA1 RALB DDHD1 NPIPB9 TSR1 PORCN GMIP MED10 DHRS7 PSIP1 RIMS2 ABTB3 SEPTIN3 ST13 F11R MCOLN2 ZNF501 GPRASP2 ANKRD30A PLA2G10 ZNF334 SCNN1A SBK1 TTC7B TNRC6A BRI3BP TAFA1 SLC52A3 CCR9 ARHGAP24 ZNF684 NAGPA PNMA1 TNC ADGRL3 HIRA DHPS GIPC3 ZIK1 BACC1 BTBD16 FAM124A MRPL4 B3GALT5 PRELP NOL4 DPP6 FLT3LG PLXNB3 NMBR GTF2H2 INTU SETD6 TOMM7 INHA SOX18 ETF1 SLF1 MSS51 CLEC18B UNC5A TAGLN3 TCEAL5 ZNF558 TAS2R30 EYA4 TCF24 ZNF35 CUL9 ANTKMT ZNF682 NKAPL LPCAT3 SVIL CRACR2B ZNF354B HGFAC GPX8 DGKZ WHAMM TMPRSS12 POLR3GL DUT EML1 FAN1 RAVER2 CLCN5 AP4M1 AFAP1 FASTKD3 HK3 NDUFB6 MFNG KAT14 TCERG1L EMC8 ENAH TUBB4B GET4 TMEM205 MGST1 SNX22 LYSMD2 DGCR8 NDUFS8 PRXL2A CHIT1 SGK1 TDRKH YJEFN3 TOX2 LGALS4 ESF1 P2RX3 ZNF844 HS3ST5 SPCS1 PLPP4 B3GNT4 GSTM4 ACSM2B ZNF836 RIMBP2 ZNF20 SAA2 PLEKHG6 MCRIP2 EFCAB3 GRM4 SDF4 NDUFB11 SPTY2D1 PDE6G CCT7 SFXN3 SAR1B HNRNPH2 SLC45A3 ACKR3 CARMIL2 AGPS TUSC2 RPS6KA5 OR2A7 ERC2 PLAC1 CLPSL1 NT5C1B MRPL27 CCDC152 C6 NHP2 SUPT16H GTPBP4 SEMA3F KIF1A TAS2R14 CBFA2T3 SCGB3A2 PACSIN1 FOSL1 TCEAL8 BSPH1 PSEN2 STRBP CBR1 PAPSS1 PDCL3 PPP1R37 ZNF555 INTS5 ANKRD24 LIPE TOR1A NUMBL DHX29 HTRA2 CCDC191 COQ5 NME7 CCDC50 THSD8 ABR PGF TRIP13 PGAM2 MUC4 CCDC157 GPR35 TMEM254 TOMM20 L3MBTL4 ATOH7 HEXIM2 SOX2 THSD7B GPR75 KIAA0408 NOS1 PHF20L1 PPIAL4G NIFK SLU7 PALM3 PES1 SKA1 SHROOM2 ZDHHC11 RGPD5 SLC15A5 RAB32 ANGPTL1 PTPN3 BLOC1S2 TMEM184A PDYN ATPAF2 OIT3 UCP2 HES6 RMDN3 DENND1B CNGB1 DEF8 CLDN4 RTN4RL2 CLEC18C MAFF FICD AP5B1 SHTN1 UNC13A RYR3 ANXA4 ORMDL3 FAM174C MOSPD1 GTF2H2C RGPD1 MAN1B1 TRIT1 UNC5B TCP11X2 LDB3 JAM3 GRM8 ZNF483 RHEX TEX9 KCNB2 BDNF CORO2A BCL2L1 SLC5A11 STAB2 MYO18A ZNF589 TMOD2 CCDC198 ALDH3B1 CLTCL1 MEIOC PCDHGA2 TOB1 TMEM175 HM13 IGSF9B TNR ARMCX5 DPCD ZNF473 PPM1E ABHD8 MBTPS1 SMARCE1 GNG10 ASGR1 ME3 KLRC4 LHFPL5 SPIN3 VPS51 LMF2 ZCCHC2 RHOD ACTL6A MICA RPS6KL1 ASAH2B NUDT16L1 LPXN KIFC3 NEURL2 SEMA5B ZNF524 CCER2 OSBP2 DYNC2LI1 FBXO25 CCDC149 CYP46A1 NEURL1B SLC27A2 ZNF143 GLP2R LCN15 GOLGA8N MTPAP WIPI2 VWA2 USP49 DLK2 MED19 XRCC4 ACSL6 BCR SLC29A3 SPATA3 CHD1L SLFN5 FRMD1 PACC1 HES2 SCAMP2 CLDND1 UGT2A3 RRP15 CFAP69 ZNF540 ZC3H8 MYO6 COLEC11 LDLRAP1 FUOM NEXMIF TNK1 CDK5RAP2 E2F5 UQCC3 RGPD3 C6orf52 GEMIN7 CDCP1 DISC1 LTK MNAT1 EPGN HIPK4 CLRN1 SEPTIN11 RPS6KA6 SLC24A2 GDF5 GEMIN5 PRDX3 RNPS1 TCP1 FANCD2OS ATAD3A RSRC1 SYCP1 LCLAT1 ZNF296 SIGMAR1 C22orf31 TTC34 PCP4 WDR75 TMEM186 SASS6 COL22A1 SEPTIN6 CHKA KCNA10 ID4 NOP14 MCRS1 PAN2 PDZD8 TRPM8 PPT1 TLCD4 SWT1 RASSF10 GMPR2 ZFP62 GRXCR1 DCXR BMAL2 CWC27 RGS4 PINX1 GCK SPDEF ZSCAN25 KLC2 HLA-DQA2 KCNH6 FSD1L PLEKHG5 RAB27B ATP6V1G1 POU5F2 KLHL4 ASCL1 DFFB TIGD4 CHRNG CENPT ADAD1 C8orf33 RIMOC1 PRELID2 TEKT2 CELSR2 ODC1 SDR42E1 TSC1 TRMT61B CRABP2 PGM2L1 RFC4 KIAA1217 SNX11 KIAA1143 NPAP1 CXXC1 SLC9A2 ZNF415 ADAM12 NINJ2 ASB2 BMP3 C14orf132 ESPNL FTCD KCNJ3 PDZD7 PIEZO2 NPIPB8 PCDHGA9 TIPARP CIB1 DNAH11 TBC1D2 GOLGA6L10 CCDC200 NHSL1 MEIKIN FADS3 KLHDC7B ABHD12B HSPA9 TBC1D15
Column: 41593_2026_2432_MOESM2_ESM.xlsx-Supplementary_Table_9-Unnamed_8

Genes (161): TNNT2 GM2A TMIGD2 POTEF MAB21L1 COL27A1 SLC25A41 ANXA3 TAC1 TEX53 LIPF FOXG1 BPIFB4 LY6G6C PCDHB8 MS4A3 SLC44A3 PPP1R3D KIRREL2 NLRP2 OR52A1 OAS3 RNASE4 CALN1 HSD3B1 ACBD4 INHBC SCT PYHIN1 COL11A2 KLHL35 TNS3 C1QB MRPL10 LHX2 SPEM2 PADI3 ALOX12B GOLGA8O CRB3 SLC36A2 FOXO6 WNT10B AGTR1 CCL16 FANCE MED11 EI24 NXNL1 OR11G2 CD84 SHISA9 CNGA1 TGM4 CTLA4 MAPK7 ABCC6 AGBL1 LDOC1 TSPAN19 POU1F1 CYP4Z1 PSG11 MIP ZCCHC18 SMIM38 B4GALNT2 TMEM117 FHL5 SMTNL2 SOCS5 TRIM35 AMBP TRDN EVPL VTCN1 POU5F1B OR7D2 RNF227 KCNA7 GZMA NR1I3 SLC51A GRK1 SCRG1 TM4SF4 CHST14 SLC22A10 CALB2 CAPG P2RY4 SPTSSB MYH4 LY75 TAS2R19 ZNRD2 SYTL3 MDH2 DUX4 FGF3 PTPRF AGAP6 HIGD2B TAT OR10K1 FXYD2 PUS7 ACAP1 WDR24 MUC15 OXA1L CAMK2B ASMTL ZIM2 PKD1L1 UGT2B11 OR2F1 SPATA32 GABRQ LAD1 ZNF677 SLC61A1 ICAM4 MROH2B PBX4 SLC22A25 MRPL18 SLC5A5 HTR1D UTS2B EPYC BLID RPA3 WNT9A CLCA2 RSPO2 RNF32 OTOA TMEM225B C11orf98 HCRT OTUD6A LRAT POTEC PRR16 ENTPD8 KCNS1 IGLL1 EGR2 MCC RPUSD1 MYZAP DEFB135 IL12RB2 FKBP6 DIO1 ODAM DUSP11 SCNN1B CNTN3 LIM2
Column: 41593_2026_2432_MOESM2_ESM.xlsx-Supplementary_Table_9-Unnamed_9

Genes (157): GFI1B RASGEF1B REN SH2D6 PLA2G1B ANXA8 DENND2D SPIB GBX1 IL17B ADGRG2 ERMN TPRX1 DLX4 WNT7B SLC2A6 LARP6 SPMIP1 APOC4 UTP14A PPIL1 UCK1 HEATR9 RTL8A TMEM31 TSPYL6 CCDC160 HMX1 STC1 DKC1 RNF151 MGAT2 WDR64 SCNN1G PITHD1 ARGFX RFK NPPA SPP2 CDSN MYOC XKRX AFP TLE6 GSTA3 GSG1 KCNMB1 KMO OOSP1 DDC C8orf58 ADAM7 TCEAL2 KLK15 ACOXL XPNPEP2 ANKRD31 OR8D4 COL26A1 PYCR3 RAB3IL1 TRIM10 EBNA1BP2 CYP51A1 C8orf74 KRI1 INSYN1 OR9Q1 SPINK5 MSLN SYT9 FOXO4 ZSCAN5B RPE65 PSMB3 HYAL3 CPZ LBP GNRH1 PCDHGB4 CDKN1C TMCO5A ZFP69 BMP4 MTCP1 FST FREM2 CCNO CYP3A4 PRL S1PR4 EPO CCDC74B CCDC196 FNDC1 DSC1 BMPER AKAP14 SAMD11 APOBEC3C MFSD6L MTX3 GPRC5A ADAMTSL5 IL23A ACSM4 CPA5 FMO1 FFAR2 SLC2A11 GOLGA8Q PCDHA6 CCN4 RILP FOXP3 FAM156B BDKRB1 ZNF575 EPPK1 SLAMF6 BMX FIBP MS4A13 PTGER1 SDR9C7 CACNG6 GSDMA BIRC3 PRDM12 IL1RN GOLGA6L2 PUSL1 ADH7 SGCA GPR55 BOLA3 ASZ1 PPP1R14D LDHC CLEC9A TNS4 DRD3 EIF6 CBY3 ADRA1D NYAP1 CDKN2A ZSCAN16 GC SSMEM1 CHST13 TMPRSS11B RCVRN OTC DSPP RNF6 CORIN
Column: 41593_2026_2432_MOESM2_ESM.xlsx-Supplementary_Table_9-Unnamed_10

Genes (172): HTR3A CPXM2 PAX2 CLEC4G CYP2C9 SLC28A2 PHYHIP CCDC13 SLC9C2 ALDH3A1 UBASH3A C8orf48 TRMO TM4SF19 CTAGE15 TMEM72 HUS1B SETD9 PLA2G3 TMCO4 SYT4 CD27 TSSK1B PPEF2 WNT8A TBC1D3B CKMT2 KCNK13 ERVH48-1 TRIM55 NXNL2 LRRC74A ITPR1 EGF IRS4 KCNRG ALK IGF1 HHATL TMPPE PYROXD1 MACC1 LHB MRAP2 UGT2B7 SLC16A5 HSDL1 SDHAF1 CDKL2 CHN2 GPD1L AADACL3 HOXA5 TRIM54 C4BPB SPAG4 SLC2A2 CNBD1 DPYD TNFRSF13B PITX3 HTR2A SLC6A7 ARHGEF5 TCEA3 PLP2 ZBTB16 FGF12 STXBP4 PLLP THEM4 ANKH IFIT1B PPARGC1A ARHGEF10L RNF148 PCDH8 RORC OR51I2 MYBPC1 CHI3L1 ODF1 NAAA CLDN11 PLCL2 MAB21L3 GSC CCDC158 NREP LRP2 PROM2 DOC2B TBX1 TOMM40L JCHAIN DGCR6 KLHL34 NGB ZBTB7C VDR GGT6 TPD52L1 NTM CD52 PI16 VDAC1 RAB17 PLAAT1 CLCNKB OSBPL10 SH3TC2 MRGBP ZSWIM2 RAB40AL LRRC38 GFAP PLD1 ENDOG IQCC RABL3 TMEM171 PDC GPR87 RNASE10 CLMN GUCY2F FGF11 SPX HNF1A FAAH SPATA31J1 DRAM1 MAP2K2 EVA1C SLC22A15 RASEF LSM6 PIWIL3 FTCDNL1 GLP1R INO80C PAQR5 GSTT4 CHRND NXT2 DACH2 RNF183 IDO1 NR2F6 HLA-DOA HIGD1C RAPGEF4 TMLHE CD70 DPY19L4 HGF RASGRF2 FRK PFN3 PCARE MFSD6 SLCO1B3 MAL HSBP1L1 SYCE3 BTC CMTM8 TRIM68 ENAM DEDD2 SLC26A7 MYO5C
Column: 41593_2026_2432_MOESM2_ESM.xlsx-Supplementary_Table_9-Unnamed_11

Genes (289): CAVIN4 TMPRSS13 OLIG1 CARD14 VILL SNAI2 DNAJC5G CATSPER1 TMEM98 TPRA1 ENPP6 STK39 SELL ZNF574 CP GP1BA ZSCAN21 SLC2A14 SPOCD1 SKIDA1 LDHA PCP4L1 GARIN1B PIGV ZNF257 TPH1 CNMD BFSP2 ISYNA1 PDE6B CYP2C19 CHGB NETO1 SLC35G5 CTDSP1 MYBPC3 DPPA5 TBX6 NOMO3 SLCO1B1 PDK3 MYLK3 MED8 MINDY1 SLCO1A2 CEACAM6 MOAP1 SCRIB CPLX4 LRRC47 PDXP DSG3 TIMCC UPK2 GNAI1 PRR4 FAXC ACER1 ANOS1 SLC10A2 MUC13 ZNF174 TEX101 C11orf42 SULF1 NOP10 ACVR1C HOXC8 CACNA2D4 TAGAP OSBPL1A HBM GPR146 PROS1 PLB1 ZNF227 CPNE6 SRSF3 MRPS17 SPTLC3 SULT1A4 HUS1 CLEC3B OCEL1 DNASE1L1 MTCL1 AOC2 STON1 AKR1D1 C11orf97 APOBEC1 ZNF729 MUC16 SYNDIG1L TMEM79 CPLX3 APBB3 OR2T12 ALAD LIPH ZNF556 KIRREL1 OMG DUOX2 MUSTN1 WDR72 DTHD1 CD74 SLC9A4 DLX3 TMEFF2 PSMB9 LAYN BANF2 ALKBH8 RBM47 PXN RWDD2A ZNF142 EIF3M PLSCR2 SLC16A8 CAPN13 PGR NUDT15 RETREG2 NDUFA7 PRSS51 ARFIP2 HSD3B7 ALS2CL REEP6 KCNIP4 LRRC2 GGH CREB3L3 LRRN4 CALCA TEDC1 LRRC3 RAB11FIP2 TENT5D ENPEP TEX35 ESRP2 NAP1L5 C11orf91 LRRC17 CATSPERD ETV3L LAMB3 KDM4D ATP6V0D2 RBBP8NL CALHM5 SLC6A5 TBC1D28 ZIC3 BBOX1 KCTD8 PATE2 HHLA2 APOBEC3F NRM ZNF28 ABCA13 TMEM86A C4orf51 TMPRSS11F LEMD2 FEM1B HOXD3 FOXB1 ZNF619 MYL10 PTPRD DCLRE1B GYPC KHDRBS2 GDNF CCDC73 LYZL1 SELENBP1 TMEM97 RAET1E TBC1D3I ANGPTL3 SCN4A TIGD2 SNRNP48 CASR COQ9 CMC4 ALG10 JTB ZSCAN10 CYP26C1 SPATA4 CMAS ERVMER34-1 NNMT GPKOW NDUFA1 RPL3L SH2D2A VSNL1 PASD1 CLDN6 PPIB AATF HLA-DRB1 DCTN3 YIPF7 PLK5 JPH1 PEX11A DIAPH1 ZNF615 TMEM236 ZDHHC4 C7orf33 GRB14 OC90 DHX58 OTX1 TMEM81 KIAA1191 CRYBB1 CALML6 SLC13A4 NOB1 GRB7 POTEJ KCNC3 CAV2 ANKRD34A VCP RAD51AP2 KCNE5 PHYH CD300LD SOSTDC1 TAFA2 DEGS2 NPNT PRDM9 ZDHHC12 TREH SMOC2 KRTDAP EDN2 WNT4 INTS14 SDF2 STOX2 ZFPL1 TEX15 ATP13A5 SAA4 ENTPD3 FEZ2 RAC2 RCOR2 CACNA1H TTLL2 LMAN1L SLC30A1 LRRTM1 OTX2 UNC45B DTNB CFI GALNT15 MYOZ1 DCUN1D5 HBP1 KCNG4 NAPSA GPR171 ZNF740 EPHA3 MYOCD EML6 ERP27 GABRR3 PRRG3 ENO3 STIM2 SERTM1
Column: 41593_2026_2432_MOESM2_ESM.xlsx-Supplementary_Table_9-Unnamed_12

Genes (513): ZNFX1 NIBAN1 FDPS PPARD LUZP1 ST8SIA6 APOB RASGRP2 NOVA2 DUSP5 COL15A1 INSR CAMKK1 HECA TCF4 CLEC4F SLC35F2 DIPK1B PLCG2 EPHA2 APLN KIF26A MAP4K2 RHOA MRPS7 GBP4 PECAM1 ARHGEF15 SULT1B1 VASP SP6 CD93 FCHO2 SMAD1 ALPK3 LEPROTL1 PCDH12 SLPI AGFG2 BMP2K PARVB CD99 LCN2 VEGFC PLAAT2 KITLG CCDC141 TRPM6 MGST2 SAA1 SULT1C4 JAK3 PREX1 AMZ1 RP1 FAM219A RASIP1 FAM187B TMC7 VXN CALM1 OCLN MRPS30 CLIC4 PLA2G4D GMFG RASGRP3 PLEKHO2 USHBP1 STX3 FLT4 MMP20 EXOC3L2 SEC14L1 SARAF FLI1 TEK MRGPRX3 GRAPL IQSEC1 SLC23A3 ICAM2 PDGFB TMEM37 RPS6KA2 TDRP SLC38A5 PTPRB CIMAP1D HHEX GJA4 TCF15 CD58 KLF2 TECPR1 HOMER3 EFNB2 GALNT18 KLF6 DUSP10 ACE MECOM CPNE2 PLEKHA1 NOX4 RNF220 DUSP6 NR5A2 CARD8 NOX1 KIAA0040 ERF PLVAP IL33 GPIHBP1 GIMAP8 TACC1 MMP25 ITGA6 TMEM44 KDR LXN TMBIM6 LIMS2 MYH9 DOCK4 AFAP1L1 ZNF443 PLA2G4C DLL4 GRK5 CLIC2 CDC37 STK10 NOS3 FMNL3 IP6K3 RASSF2 BTNL9 C1orf54 JAM2 CDA FCMR ITPRIP ABCB4 TNFRSF10B DGKE NRIP1 RHOC TRAF7 DPEP1 ACVR1 TUBB6 ANO2 ARAP3 SHE PALMD ACOT9 MMP28 PLEKHG1 AFF1 DSG4 FAM124B TBXA2R RNF125 ALPL FKBP1A EFCC1 MAPK11 ZNF467 N4BP3 LYLDT1 MYRIP SLCO2B1 IL32 ARHGAP31 TFB2M RLN2 SLC16A14 ADAMTSL2 KLHL5 PRCP FLT1 TMEM204 ETS2 CDHR3 LMCD1 JCAD PREX2 ATP8B1 SH3TC1 ANAPC15 DGKH CAVIN1 PRKD2 PVR LGALS2 DHX38 ORM2 PON3 LSR RBM17 COLGALT1 ETS1 OSMR GFOD1 TNIP2 SEMA3G FOSL2 BMPR2 EPB42 GTF3C6 HEG1 TUSC1 TSPAN9 EDN1 CASP10 TNFRSF10A LMO2 SLC27A3 REELD1 SOX17 CLDN5 ACTR5 PCDH1 ADCY4 NODAL ROBO4 MT-ND4 GIMAP2 CC2D2B NPIPB4 SYT1 TSC22D3 DIAPH2 NQO1 HP ACVRL1 RANBP1 NOD1 EPB41L4A APOL2 TTN PIEZO1 PDE10A GRPEL2 PPP1R16B SLC7A4 LRRC8C USP31 NOSTRIN ABCB1 CHST1 TNXB TIE1 HLA-A PLCB1 RGCC MYO1E KRTAP5-8 SHANK3 SPINK7 MOB2 HABP2 ELK3 RELB CFAP161 CDK17 LDB2 SPTBN1 MOCS3 SLC39A10 SHH PTCHD4 RAB30 ZNF723 TPM4 LONRF3 ADAD2 TAL1 ACTG2 DOCK9 LRRC55 RASSF3 ENTPD1 CEACAM21 IL3RA ENG CSGALNACT1 PON2 SLC38A3 EPAS1 CD200 RGS19 CDR2L MGAT4A SMTN PELI3 CD40 NLRP1 PROCR RAPGEF1 GNAI2 TAS2R8 GIMAP5 TM4SF1 DIPK2B ITSN2 FOXQ1 ADAM15 FXYD5 AADACL2 JUP DENND3 FZD4 RCOR1 QRFPR PPP1R27 IZUMO1 DDX51 FOXO1 CDH5 EFNA1 TSPAN5 EXOC3L1 RHOB ZDHHC8 PKP4 ABLIM1 SLC35G2 TM2D2 PITPNM2 SLC2A1 CLEC1A FAM89A ZNF790 HSPA12B WFDC13 TAF1C TNFRSF10D ST8SIA4 EME1 CPD TMEM233 CCL4 SMIM20 FBXL6 CARD6 COX4I2 MEF2C FOXL2NB SLX1B TGM2 ARHGAP18 PPP2R5A ADGRL4 MANSC1 NOTCH4 SHROOM4 SPDYE2B FILIP1 SMCO4 SPAAR NHERF2 LPO SLC5A4 ITGA5 ZDHHC14 SOX7 BCL6B CD79A HYAL2 HOXA3 TDRD10 EGLN1 ELFN1 CTXN1 TIPE1 CCL14 KANK3 ATP5MGL ESAM INSM1 TAOK2 GRAP FGB GDPD5 TM4SF18 MFSD2A AKT3 SPSB2 PODXL ATAD3C VSIG2 MRPL15 HLX TBCD SLC7A5 SPTBN5 PLXND1 SHISA5 SCARF1 GNGT2 GRB10 C16orf96 ELMO1 ITPKB SNX3 ERG MRPS18C NAV1 APOL3 SERTM2 MYCT1 ABCG2 EGFL7 CD320 ILK PIK3C2B ARHGAP29 MSN NOG UTRN ORAI1 DYSF NLRC3 GORASP1 GFOD2 TMEM217 EXOC6 PPP1R13B CD300LG SIPA1 THSD1 ADGRE5 C1orf115 FETUB HLA-B MITD1 PSCA NPR1 LRRC32 PTH SH2D3C STYX SH3RF3 ABCG1 CCM2L HSPG2 IAPP FKBP9 TRIAP1 GRM2 GBP5 NIBAN2 ECSCR ARHGAP27 A4GALT LMBR1 SAV1 RASAL2 VASH1 SH2B3 CAV1 ADORA2A PIK3R6 SLC7A1 ADGRF5 SAMD9L TFRC VWF PIP5K1C RAB11FIP5 CARD10 NPDC1 DNAJC18 CD34 RAMP3 RAPH1 TSPAN18 YES1 ST3GAL1 ABHD6 HDAC7 TMEM235 EHD4 PRODH FLVCR2 A2M SNRK GIMAP4 GNG11 DENND2C CDYL2 CTSL ARL15 SMU1 GIT1 MMRN2 XAF1 CALHM2 RSPO1 PLK3 SP140L ASMT ITPR3 CD2 PRKCH MOB3C DOCK6 FGD5 ZNF366 FGR
Column: 41593_2026_2432_MOESM2_ESM.xlsx-Supplementary_Table_9-Unnamed_13

Paper: PMC13724278 (part 9 of 12)
